Paper: PMC12127661
Source: Rummagene, which extracts columns of genes from supplementary tables. Genes are given as human symbols even where the study used another organism, and not in the table's order.

Column: Table3.xlsx-250Hz-Unnamed_5
Genes (112): ABAT, ADARB2, ADGRA1, ALCAM, AMFR, ANKMY1, ANKRD16, APOL1, ARID2, ARID4A, ARSB, ASCC3, ATG2B, BZW2, C2, CCSER1, CFAP77, CHD6, CNOT1, COL4A4, CPVL, CSMD1, CTTNBP2, CYP4B1, CYRIA, EDARADD, EEF1A1, EHMT1, ELF3, EPHA6, EVC2, EVI5, EXD3, FAM20C, FRMD4A, FYN, GAB1, GABRA6, GALNT18, GFRA1, GNG7, GPR39, GRAMD1B, GTF2IRD1, HIVEP1, HRH1, HS6ST3, IGSF21, ITPR2, KATNAL2, KCNMB2, KNDC1, KRT13, KRT32, KRT34, KRTAP4-7, KRTAP9-2, LHX4, LRPAP1, LUZP2, LYPD1, MAGI1, MAGI3, MAK, MFHAS1, MIPEP, MTNAP1, NANOG, NEDD8, NFATC2, NPNT, NRXN1, NTRK3, OBI1, OR7C2, ORC5, PAX5, PDE1C, PINX1, PLCG1, POU4F1, PPP3R1, QTGAL, RGS6, RHBDD1, RHBDL2, ROBO2, SAMD12, SCN3B, SLC13A1, SLC1A6, SLC32A1, SLC60A2, SLC9A2, SORCS2, SOX8, SP140, ST3GAL6, ST6GAL2, ST7, SULT1C2, SUSD4, TANC1, TBC1D8, TCF7L1, TGM2, TIMM9, TMEM160, TTBK2, URGCP, WEE1, ZNF362

Column: Table9.xlsx-Sheet1-Unnamed_5
Genes (112): A2M, AHR, AKR1D1, AMFR, APOL1, ARHGEF10, ARID2, ARID4A, ASTN2, ATP2C2, BPTF, C10orf67, C1S, C4orf51, CCDC88C, CCSER1, CD300A, CDK8, CHD6, CHEK2, CNTNAP2, COL4A4, CYRIA, DENND5B, EDARADD, EEF1A2, EHMT1, ELF3, EML1, EXD3, EXO5, EXOC7, FAM110B, FAM222B, FKBP5, FLRT2, FRMD4A, FRMD6, FUT8, FYN, GALNT18, GLCE, GMDS, GNG11, GPR39, GRAMD1B, GRID2, GRIK1, GRK5, GTF2IRD1, ITPR2, JAM3, KATNAL2, KIAA0232, KLF9, KNDC1, KRT13, KRT15, KRT34, LDAH, LYPD1, MACF1, MAST4, MFHAS1, MLXIPL, MMAA, MSH4, MYO18A, NALF1, NCKAP5, NFATC2, NLRP2, NLRP8, NRXN3, NTNG1, OBI1, OR7C2, PDE1C, PINX1, PLCB4, PLCG1, PLCH2, PLEKHA4, PRELID2, PTPRD, QTGAL, RBFOX1, RHBDD1, SCAF11, SCN3B, SLC13A1, SLC1A6, SLC60A2, SLC6A12, SLCO5A1, SNTG1, SNX10, SP140, ST3GAL6, ST6GAL2, TANC1, TBC1D23, TBC1D8, TIMM9, TTBK2, URGCP, UTP20, WDR45B, WEE1, ZNF362, ZNF485, ZNF487

Column: Table6.xlsx-Sheet1-Unnamed_5
Genes (37): ANKRD53, CACNG5, CD6, CFAP161, CHEK2, CNKSR3, CPED1, FGFR2, FKBP5, FRMPD2, ITGBL1, JAM3, KCNH8, KLHL24, LAMA3, LTBP1, MYOCD, NAALADL2, NKAIN2, NKX2-5, NRG2, PDGFD, PLXNA2, RELN, RGS6, SCAPER, SH2D4A, SLC39A8, SORCS3, SUN2, SYNPO2, TFEB, TMEM266, TOM1L1, TRAPPC12, TTC28, WDR7

Column: Table11.xlsx-Sheet1-Unnamed_5
Genes (39): ALX4, ARFGEF3, BMAL1, CCDC91, CFAP54, CPS1, DAB2IP, DNAI4, DNAJB6, DRD3, DTNA, EYA1, FAM184A, GRAMD1B, KBTBD6, MICAL3, NEDD9, NSG1, NTM, OLA1, PARVA, PBX4, PDE6A, PIAS2, PRKN, RAB10, SETBP1, SGIP1, SORCS2, SRD5A1, STK32B, TMIGD1, TRAPPC12, TRIM5, TRPM1, UBE2E2, UBTFL1, WRAP73, ZC3H7A

Column: Table4.xlsx-Sheet1-Unnamed_5
Genes (86): A2M, ADAMTS6, ADCY2, AHR, AKR1D1, AMFR, APOL1, ARID2, ARID4A, ASTN2, ATP2A3, AXDND1, BPTF, C1S, CACNA1C, CCDC88C, CDH12, CTDP1, CYRIA, DIP2B, EEF1A2, EML1, EVI5, FBLN2, FRMD5, FRMD6, FYN, GALNT18, GMDS, GNG11, GPR39, GPR68, GRAMD1B, GRID2, GRK5, GTF2IRD1, IGSF21, JAM3, KIAA0232, KLF9, KNDC1, KRT13, KRT15, KRT34, LDAH, LMNTD1, LSAMP, LYPD1, MCTP1, MFHAS1, MLXIPL, MSH4, NFATC2, NKAIN3, NLRP2, NLRP8, NRXN3, NTNG1, OBI1, OR7C2, PDE1C, PLCB4, PLCG1, PLSCR2, PSMA3, PTPRD, QTGAL, RGS6, SCAF11, SCN3B, SLC13A1, SLC1A6, SLC25A29, SLC60A2, SNX10, SOX8, SP140, ST6GAL2, TBC1D23, TTBK2, WDR45B, XXYLT1, YY1, ZNF407, ZNF487, ZNF675

Column: Table10.xlsx-Sheet1-Unnamed_5
Genes (62): A2M, AHR, AKR1D1, AMFR, ARHGEF10, ARMC9, ASTN2, ATP2C2, C12orf75, C1S, CCDC30, CCDC88C, CCSER1, CD6, CDH2, CHEK2, CIT, CYRIA, DPYSL2, EXO5, FGFR2, FKBP5, FUT8, GNG11, GPR39, GRAMD1B, GRID2, GRK5, GTF2IRD1, JAM3, KNDC1, KRT13, KRT34, LAMA3, LDAH, LYPD1, MACF1, MFHAS1, NCAPD3, NKAIN2, NKX2-5, NLRP2, NPC1, NRXN3, PDE1C, PINX1, PLCH2, PLEKHA4, PLXNA2, PPA1, PRELID2, RBFOX1, RHBDD1, SCN3B, SLC60A2, STX8, SYNPO2, TRAPPC12, TTC28, UBE2E1, ZDHHC2, ZNF485

Column: Table12.xlsx-VEP-Unnamed_5
Genes (319): A2M, ABCG4, ADAMTS6, ADARB2, ADCY2, AHR, AKR1D1, ALCAM, ALX4, AMFR, ANKMY1, ANKRD11, ANKRD16, ANKRD53, APOL1, ARFGEF3, ARHGEF10, ARID2, ARID4A, ARMC9, ARSB, AS3MT, ASCC3, ASTN2, ATG2B, ATP2A3, ATP2C2, BMAL1, BNIP3L, C10orf67, C12orf75, C1R, C1S, C2, C4orf51, CACNA1C, CACNG5, CATSPERG, CCDC88C, CCDC91, CCN4, CCSER1, CD6, CDC40, CDH12, CDH2, CDK8, CFAP161, CFAP54, CFAP61, CFB, CHD6, CHEK2, CHN2, CIT, CNKSR3, CNTNAP2, COL4A4, CPS1, CPVL, CSMD1, CTDP1, CTTNBP2, CYP21A2, CYP4B1, CYRIA, DAB2IP, DAOA, DENND5B, DISP3, DNAI4, DNAJB11, DNAJB6, DOK6, DRD3, DSCAM, EDARADD, EEF1A1, EEF1A2, EGLN3, EHMT1, ELF3, EML1, EPHA6, EXD3, EXO5, EYA1, FAM110B, FAM184A, FAM20C, FBLN2, FCHSD2, FGF12, FGF14, FGFR2, FHIT, FHL2, FKBP5, FLRT2, FOXK2, FRMD4A, FRMD5, FRMD6, FSTL5, FUT8, GAB1, GABRA6, GALNT18, GART, GFRA1, GGN, GMDS, GNG11, GNG7, GOLGA6B, GPR39, GPR68, GRAMD1B, GRAP, GRID2, GRIK1, GRK5, GTF2IRD1, HIVEP1, HRH1, HS6ST3, IGSF21, IRX1, ITGBL1, ITPR2, JAKMIP3, JAM3, KATNAL2, KBTBD6, KCNH8, KCNK6, KCNMB2, KIAA0232, KLF9, KNDC1, KRT13, KRT15, KRT32, KRT34, KRTAP4-7, KRTAP9-2, LAMA3, LARGE1, LDAH, LHX4, LMNTD1, LRPAP1, LRRFIP2, LSAMP, LTBP1, LUZP2, LYPD1, MACF1, MAGI1, MAGI3, MAST4, MCTP1, ME1, MECOM, MFHAS1, MGRN1, MICAL3, MIPEP, MLXIPL, MMAA, MRPS24, MSH4, MTNAP1, MTO1, MYCBP2, MYO18A, MYO1D, MYOCD, NAALADL2, NANOG, NCAM2, NCAPD3, NCKAP5, NEDD8, NEDD8-MDP1, NEDD9, NELFE, NFATC2, NKAIN2, NKAIN3, NKX2-5, NLRP2, NLRP8, NLRX1, NOMO1, NPAS1, NPC1, NPNT, NPR3, NRXN1, NRXN3, NSG1, NTM, NTNG1, NTRK3, OBI1, OLA1, OR7C2, ORC5, PARVA, PBX4, PDE1C, PDE6A, PDGFD, PIAS2, PINX1, PLCB4, PLCG1, PLCH2, PLEKHA4, PLEKHM3, PLSCR2, PLXNA2, PNO1, POU4F1, PPA1, PPP3R1, PRELID2, PRKCZ, PTPRD, QTGAL, RAB10, RBFOX1, RBM19, RCN1, RELN, RGS6, RHBDD1, RHBDL2, RILPL1, SAA2, SAA2-SAA4, SAMD12, SCAF11, SCAPER, SCN3B, SETBP1, SGIP1, SH2D4A, SH3RF3, SLC13A1, SLC1A6, SLC25A29, SLC32A1, SLC39A8, SLC60A2, SLC6A12, SLC9A2, SLCO5A1, SNTG1, SNX10, SORCS2, SORCS3, SOX7, SOX8, SP140, SPRED3, SPTSSA, SRD5A1, ST3GAL6, ST6GAL2, STK32B, STX8, SULT1C2, SUN2, SUSD4, SYNPO2, TANC1, TBC1D23, TBC1D5, TBC1D8, TCF7L1, TEX261, TFEB, TGM2, THRB, TIMM9, TINAGL1, TMEM160, TMEM266, TMIGD1, TOM1L1, TRAPPC12, TRPM1, TTBK2, TTC28, TXNDC5, UBE2E2, UBTFL1, UMAD1, URGCP, URGCP-MRPS24, UTP20, WBP1L, WDR45B, WDR7, WEE1, WRAP73, WWOX, XKR6, XXYLT1, YY1, ZC3H7A, ZFPM2, ZNF362, ZNF521, ZNF624, ZNF675, ZNRF2

Column: Table12.xlsx-VEP-Unnamed_6
Genes (319): A2M, ABCG4, ADAMTS6, ADARB2, ADCY2, AHR, AKR1D1, ALCAM, ALX4, AMFR, ANKMY1, ANKRD11, ANKRD16, ANKRD53, APOL1, ARFGEF3, ARHGEF10, ARID2, ARID4A, ARMC9, ARSB, AS3MT, ASCC3, ASTN2, ATG2B, ATP2A3, ATP2C2, BMAL1, BNIP3L, C10orf67, C12orf75, C1R, C1S, C2, C4orf51, CACNA1C, CACNG5, CATSPERG, CCDC88C, CCDC91, CCN4, CCSER1, CD6, CDC40, CDH12, CDH2, CDK8, CFAP161, CFAP54, CFAP61, CFB, CHD6, CHEK2, CHN2, CIT, CNKSR3, CNTNAP2, COL4A4, CPS1, CPVL, CSMD1, CTDP1, CTTNBP2, CYP4B1, CYRIA, DAB2IP, DAOA, DENND5B, DISP3, DNAI4, DNAJB11, DNAJB6, DOK6, DRD3, DSCAM, EDARADD, EEF1A1, EEF1A2, EGLN3, EHMT1, ELF3, EML1, EPHA6, EXD3, EXO5, EYA1, FAM110B, FAM184A, FAM20C, FBLN2, FCHSD2, FGF12, FGF14, FGFR2, FHIT, FHL2, FKBP5, FLRT2, FOXK2, FRMD4A, FRMD5, FRMD6, FSTL5, FUT8, GAB1, GABRA6, GALNT18, GART, GFRA1, GGN, GMDS, GNG11, GNG7, GOLGA6B, GPR39, GPR68, GRAMD1B, GRAP, GRID2, GRIK1, GRK5, GTF2IRD1, HIVEP1, HRH1, HS6ST3, IGSF21, IQCM, IRX1, ITGBL1, ITPR2, JAKMIP3, JAM3, KATNAL2, KBTBD6, KCNH8, KCNK6, KCNMB2, KIAA0232, KLF9, KNDC1, KRT13, KRT15, KRT32, KRT34, KRTAP4-7, KRTAP9-2, LAMA3, LARGE1, LDAH, LHX4, LMNTD1, LRPAP1, LRRFIP2, LSAMP, LTBP1, LUZP2, LYPD1, MACF1, MAGI1, MAGI3, MAST4, MCTP1, ME1, MECOM, MFHAS1, MGAM2, MGRN1, MICAL3, MIPEP, MLXIPL, MMAA, MRPS24, MSH4, MTNAP1, MTO1, MYCBP2, MYO18A, MYO1D, MYOCD, NAALADL2, NANOG, NCAM2, NCAPD3, NCKAP5, NEDD8, NEDD8-MDP1, NEDD9, NELFE, NFATC2, NKAIN2, NKAIN3, NKX2-5, NLRP2, NLRP8, NLRX1, NOMO1, NPAS1, NPC1, NPNT, NPR3, NRXN1, NRXN3, NSG1, NTM, NTNG1, NTRK3, OBI1, OLA1, OR7C2, ORC5, PARVA, PBX4, PDE1C, PDE6A, PDGFD, PIAS2, PINX1, PLCB4, PLCG1, PLCH2, PLEKHA4, PLEKHM3, PLSCR2, PLXNA2, PNO1, POU4F1, PPA1, PPP3R1, PRKCZ, PTPRD, QTGAL, RAB10, RBFOX1, RBM19, RCN1, RELN, RGS6, RHBDD1, RHBDL2, RILPL1, SAA2, SAA2-SAA4, SAMD12, SCAF11, SCAPER, SCN3B, SETBP1, SGIP1, SH2D4A, SH3RF3, SLC13A1, SLC1A6, SLC25A29, SLC32A1, SLC39A8, SLC60A2, SLC6A12, SLC9A2, SLCO5A1, SNTG1, SNX10, SORCS2, SORCS3, SOX7, SOX8, SP140, SPRED3, SPTSSA, SRD5A1, ST3GAL6, ST6GAL2, STK32B, STX8, SULT1C2, SUN2, SUSD4, SYNPO2, TANC1, TBC1D23, TBC1D5, TBC1D8, TCF7L1, TEX261, TFEB, TGM2, THRB, TIMM9, TINAGL1, TMEM160, TMEM266, TMIGD1, TOM1L1, TRAPPC12, TRPM1, TTBK2, TTC28, TXNDC5, UBE2E2, UBTFL1, UMAD1, URGCP, URGCP-MRPS24, UTP20, WBP1L, WDR45B, WDR7, WEE1, WRAP73, WWOX, XKR6, XXYLT1, YY1, ZC3H7A, ZFPM2, ZNF362, ZNF521, ZNF624, ZNF675, ZNRF2

Column: Table5.xlsx-Sheet1-Unnamed_5
Genes (54): AKR1D1, AMFR, AMZ1, ATP2C2, C1S, C4orf51, CCDC88C, CD6, CDC40, CIT, DENND5B, DOK6, DPYSL2, EARS2, EXO5, EXOC7, FAM110B, FGFR2, FKBP5, FUT8, GPR39, GRID2, GRIK1, GRK5, GTF2IRD1, JAKMIP3, KNDC1, KRT13, LYPD1, MACF1, ME1, MFHAS1, MMAA, MYCBP2, MYO1D, NLRP2, NOMO1, NPC1, PDE1C, PINX1, PLCH2, PRELID2, PRKCZ, RBM19, RHBDD1, SAA2, SLC60A2, SLCO3A1, SLCO5A1, SNTG1, STX8, UMAD1, WWOX, ZNF521

Column: Table7.xlsx-Sheet1-Unnamed_5
Genes (33): ACTR1A, B4GALT1, CACNG5, CFAP54, CFAP61, CPED1, CPS1, DAB2IP, FGF12, FGF14, FHIT, FKBP5, LRRFIP2, MTERF1, NAALADL2, NCAM2, NLRX1, NPR3, PLEKHM3, PLXNA2, RCN1, RILPL1, SH2D4A, SH3RF3, SLC30A6, SNRNP35, SORCS3, SPTSSA, TFEB, THRB, TINAGL1, WBP1L, ZFPM2

Column: Table8.xlsx-Sheet1-Unnamed_5
Genes (24): ANKRD11, CATSPERG, CCN4, DAOA, DISP3, DNAJB11, DSCAM, FCHSD2, FHL2, FSTL5, GALNT18, GART, GGN, GOLGA6B, GRAP, IRX1, KCNK6, LARGE1, MGRN1, PINX1, SPRED3, TBC1D5, ZNF624, ZNRF2
